Gene lists read by software from the paper's tables and supplementary files (Rummagene). Names were converted to human gene symbols, whatever the organism studied; row order is not kept.

Genes (1662): ABCA5, ABCB1, ABCC9, ABI1, ABI2, ABI3, ABL1, ACIN1, ACTB, ACTG1, ACTL6A, ACTL6B, ADAM17, ADCY1, ADCY2, ADCY3, ADCY4, ADCY5, ADCY6, ADCY7, ADCY8, ADCY9, ADGRE1, ADPGK, AFAP1, AFG3L2, AGO1, AGO2, AGO3, AGO4, AGPAT3, AGPAT4, AGRN, AGT, AIFM1, AK1, AK2, AKR1B1, AKT1, AKT1S1, AKT2, AKT3, ALDH3A1, ALDH3A2, ALG1, ALG11, ALG2, ALK, ALS2, ANK2, ANK3, ANKDD1A, ANKDD1B, ANKEF1, ANKHD1, ANKHD1-EIF4EBP3, ANKLE1, ANKRD1, ANKRD17, ANKRD28, ANKRD42, ANKRD44, ANKRD52, ANKRD53, ANKRD65, ANKS6, ANXA5, AP2B1, APAF1, APC, APC2, API5, APLP2, APOE, APP, APPL1, AR, ARAF, ARF1, ARF3, ARF4, ARF5, ARF6, ARHGAP35, ARHGEF7, ARID1A, ARID2, ARID4B, ARL1, ARL10, ARL11, ARL13B, ARL15, ARL16, ARL17A, ARL17B, ARL3, ARL4A, ARL4C, ARL4D, ARL5A, ARL5B, ARL6, ARL8A, ARL8B, ARMC2, ARRB1, ARRB2, ARVCF, ASB7, ATAD2B, ATCAY, ATF2, ATF4, ATF6B, ATG13, ATG4A, ATG4D, ATG5, ATG7, ATG9A, ATM, ATP7A, ATP7B, ATP8A2, ATR, ATRX, ATXN1, ATXN2, ATXN2L, AURKA, AURKB, AXIN1, AXIN2, AZI2, B4GALNT4, BACE1, BAD, BAG1, BARD1, BCL2, BCL2A1, BCL2L1, BCL2L11, BCL2L2, BCL9L, BDNF, BECN1, BIRC2, BIRC3, BIRC5, BIRC6, BIRC7, BLNK, BMF, BMI1, BMP2, BMP3, BMP4, BMP5, BMP6, BMP7, BMP8B, BNIP3, BPTF, BRAF, BRCA1, BRCA2, BRD1, BRD2, BRD3, BRD4, BRD8, BRF1, BRF2, BRPF1, BRPF3, BTBD10, BTRC, BUB1B-PAK6, C8orf44-SGK3, CACUL1, CALB2, CALD1, CALM1, CALM2, CALM3, CAMK1, CAMK1D, CAMK1G, CAMK2A, CAMK2B, CAMK2D, CAMK2G, CAMK4, CAMKK1, CAP1, CAP2, CAPZB, CASK, CASKIN2, CASP2, CASP3, CASP7, CASP8, CASP9, CAT, CBFB, CBL, CBLB, CBLC, CBS, CCDC88A, CCDC88B, CCDC88C, CCNA2, CCNB1, CCNB2, CCND1, CCND2, CCND3, CCNE1, CCNE2, CCNG1, CCNG2, CCNH, CD28, CD4, CD44, CD80, CD86, CDC25B, CDC34, CDC37, CDC42, CDC45, CDC6, CDH1, CDK1, CDK10, CDK14, CDK15, CDK16, CDK17, CDK18, CDK2, CDK20, CDK3, CDK4, CDK5, CDK6, CDK7, CDK9, CDKL1, CDKL2, CDKN1A, CDKN1B, CDKN2A, CDKN2B, CDKN2C, CDKN2D, CDKN3, CDS1, CDS2, CEBPA, CEBPB, CEBPG, CECR2, CENPE, CEP152, CEP170, CERS2, CERS4, CERS5, CERS6, CFL1, CFL2, CHEK1, CHEK2, CHKA, CHKB, CHRFAM7A, CHRNA7, CHRNB1, CHUK, CLIC1, CLIP3, CLIP4, CLK2, CLK4, CNKSR2, CNN2, CNN3, CNR1, COBL, COL11A1, COL1A1, COL1A2, COL2A1, COL3A1, COL4A1, COL4A2, COL4A4, COL4A5, COL4A6, COL5A1, COL5A3, COL9A2, COMMD3-BMI1, COPA, CORO1A, COX20, COX7A1, CPAP, CPLANE2, CRB1, CRBN, CREB1, CREB3, CREB3L1, CREB3L2, CREB3L4, CREB5, CREBBP, CRK, CRKL, CRTC1, CRTC2, CS, CSF1R, CSK, CSNK1A1, CSNK1G2, CSNK2A1, CSNK2A2, CSNK2A3, CSNK2B, CTLA4, CTNNB1, CTNND1, CTNND2, CTTNBP2, CUL1, CUL3, CXCL8, CXCR1, CXCR4, CYCS, CYLD, CYTIP, DAAM2, DAB2, DAPK2, DAPK3, DAPP1, DCAF11, DDIT4, DDX6, DENND1A, DENND1B, DEPDC5, DEPTOR, DERL1, DERL2, DERL3, DGCR8, DICER1, DIRAS1, DIRAS3, DIS3, DIS3L, DIS3L2, DLG1, DLG2, DLG3, DLG4, DLG5, DMC1, DMTF1, DNAAF10, DNAAF11, DNAJC27, DNAJC6, DNM3, DOCK4, DOCK7, DOK1, DOK2, DOK3, DOK4, DOK5, DOK6, DOK7, DOLPP1, DPY30, DRC8, DROSHA, DSTN, DUSP1, DUSP12, DUSP16, DUSP19, DUSP26, DUSP4, DUSP5, DUSP6, DUSP8, DUT, DVL1, DVL2, DVL3, DYNC1H1, DYRK1B, E2F1, E2F2, E2F3, E2F4, E2F5, E2F7, EDA, EDEM2, EDNRB, EEF2, EFCAB7, EFHB, EFNA1, EFNA3, EFNA4, EFNA5, EFNB1, EFNB2, EFNB3, EFTUD2, EGFLAM, EGFR, EGR1, EIF4B, EIF4EBP1, EIF4EBP2, EIF4G1, EIF4G2, EIF4G3, ELAVL4, EML4, EMSY, ENAH, ENO1, ENO2, EP300, EPAS1, EPS15, EPS15L1, ERBB2, ERBB3, ERBB4, ERBIN, ERI1, ERLEC1, ERO1B, ESCO2, ESPN, ESR1, ETNK1, ETNK2, ETV1, ETV5, EVL, EYA1, EYA4, EZH1, EZH2, F2RL3, FAM174C, FBXW11, FBXW7, FGF1, FGF11, FGF12, FGF13, FGF14, FGF2, FGF7, FGF9, FGFR1, FGFR2, FGFR3, FGFR4, FHIT, FKBP10, FKBP11, FKBP14, FKBP15, FKBP1A, FKBP1B, FKBP2, FKBP3, FKBP4, FKBP5, FKBP8, FKBP9, FLNA, FLOT2, FLT1, FLT3, FLT4, FMN1, FMN2, FMNL1, FMR1, FNDC3B, FOS, FOXA1, FOXA2, FOXC1, FOXC2, FOXM1, FOXO1, FOXO3, FOXO4, FOXP1, FOXP3, FRAT1, FRAT2, FRK, FRMPD2, FRS2, FRS3, FXR1, FXR2, FYN, FZD1, FZD10, FZD2, FZD4, FZD5, FZD6, FZD7, FZD8, GAB1, GABPB2, GABRG2, GADD45A, GAK, GAPDH, GART, GAS7, GATA2, GATA3, GBA2, GDF1, GDF10, GDF11, GDF15, GDF5, GEM, GET3, GFAP, GFUS, GLO1, GLRX, GMPR, GMPR2, GNA11, GNAI1, GNAQ, GNAS, GNAZ, GNB1, GNB2, GNB4, GNB5, GNG10, GNG11, GNG12, GNG2, GNG3, GNG5, GNG7, GNG8, GNGT2, GOPC, GPN2, GPX2, GPX4, GPX7, GPX8, GRAP, GRAP2, GRAPL, GRB10, GRB2, GRIA2, GRID2IP, GRIN1, GRIN2A, GRIP1, GRK2, GRK3, GRK4, GRK5, GRK6, GRM3, GSK3A, GSK3B, GSN, GSTM2, GSTM3, GYS1, H2AC25, H2AC6, H2AZ1, H2AZ2, H2BC17, H2BC18, H2BC9, H3-3A, H3-3B, H3-5, H3C1, H3C10, H3C11, H3C12, H3C2, H3C3, H3C4, H3C6, H3C7, H3C8, H4C1, H4C11, H4C12, H4C13, H4C14, H4C15, H4C2, H4C3, H4C4, H4C5, H4C6, H4C8, H4C9, HACE1, HBEGF, HCK, HDAC1, HDAC2, HDAC4, HDAC5, HDAC6, HDAC9, HELZ2, HGF, HGS, HIF1A, HIF3A, HIPK2, HK1, HMGB2, HNRNPU, HPCA, HPCAL4, HPGDS, HPRT1, HPS3, HRAS, HSF1, HSF2, HSF4, HSFX1, HSFX2, HSP90AA1, HSP90AB1, HSP90B1, HSPA1A, HSPA1B, HSPA1L, HSPA2, HSPA5, HSPA8, HSPB1, HSPB2, HSPBP1, HSPG2, HTR2A, HTT, HUNK, IDH1, IDH2, IFI44, IGF1, IGF1R, IGF2, IGF2BP3, IGF2R, IGFBP2, IGFBP3, IGFBP4, IGFBP7, IGHMBP2, IGLL5, IHH, IKBKB, IKBKG, IL13, IL16, IL4, IL6, ILK, ILKAP, IMPDH1, IMPDH2, ING5, INHBA, INHBB, INPP4B, INPP5B, INPP5D, INPP5E, INPP5J, INPP5K, INPPL1, INSR, INVS, IP6K1, IP6K2, IP6K3, IPMK, IRAK4, IRS1, IRS2, ITGA3, ITGA4, ITGAV, ITGB1, ITGB2, ITGB3, ITGB7, ITGB8, ITPKB, ITPKC, ITPR1, ITPR2, ITSN1, ITSN2, IWS1, JAG1, JAG2, JAK1, JAK2, JUN, JUP, KANK1, KANK2, KANK3, KANK4, KAT2A, KAT2B, KAT6A, KAT6B, KCNIP4, KCTD12, KCTD20, KDM5A, KDM5B, KDM6A, KDM6B, KDR, KEAP1, KIAA1614, KIF11, KIF13A, KIF13B, KIF16B, KIF18A, KIF19, KIF1A, KIF1B, KIF20A, KIF20B, KIF21B, KIF22, KIF26A, KIF26B, KIF2A, KIF2C, KIF3A, KIF3C, KIF5A, KIF5B, KIF5C, KIF6, KIFC1, KIFC2, KIFC3, KIRREL1, KIRREL3, KIT, KITLG, KLF4, KLHDC1, KMT2B, KMT2D, KPNA3, KPNA4, KRAS, LAG3, LAMC2, LCK, LCP1, LDHA, LEF1, LGR5, LLGL1, LLGL2, LMNA, LMNB1, LMNB2, LNX1, LNX2, LOC100996709, LOC102724428, LOC102724560, LONRF2, LRCH2, LRFN5, LRGUK, LRP6, LRRC1, LRRC15, LRRC49, LRRK1, LRRK2, LRRN3, LYN, LZTR1, MAF1, MAGI3, MAP1A, MAP1B, MAP1LC3A, MAP2, MAP2K1, MAP2K2, MAP2K3, MAP2K4, MAP2K5, MAP2K6, MAP2K7, MAP3K1, MAP3K14, MAP3K5, MAP3K6, MAP3K8, MAP3K9, MAP4K1, MAP4K2, MAP4K3, MAPK1, MAPK10, MAPK11, MAPK12, MAPK13, MAPK14, MAPK15, MAPK3, MAPK4, MAPK6, MAPK7, MAPK8, MAPK9, MAPKAP1, MAPKAPK2, MAPKAPK3, MAPKAPK5, MCL1, MDK, MDM2, MDM4, MDN1, MEAF6, MEAK7, MEF2A, MEF2C, MEF2D, MELK, MET, MGMT, MGST1, MIB1, MIB2, MICAL3, MINDY1, MITF, MKI67, MKRN1, MLST8, MMP15, MMP16, MMP17, MMP2, MMP24, MMP25, MMP8, MMP9, MOSPD1, MOSPD3, MPDZ, MPP1, MPP2, MPP3, MPP7, MPPED2, MRAS, MRPL16, MS4A2, MSH6, MT-CO2, MTCP1, MTOR, MYC, MYCN, MYD88, MYH11, MYL12A, MYL12B, MYL9, MYO15A, MYO1B, MYSM1, NAP1L1, NAP1L2, NAP1L3, NAP1L5, NAV3, NCAM1, NCK1, NCK2, NCKAP1, NCKAP1L, NCOR1, NCOR2, NDE1, NDUFS1, NEDD4, NEDD4L, NEGR1, NEK2, NEK6, NEK7, NES, NF1, NF2, NFAT5, NFE2L1, NFE2L2, NFKB1, NFKB2, NFKBIA, NFKBIB, NFKBID, NFKBIE, NFKBIZ, NGDN, NGF, NHERF1, NHERF2, NIM1K, NODAL, NOS1, NOS2, NOS3, NOTCH1, NOTCH2, NOTCH2NLA, NOTCH3, NPAS3, NPHP3, NPRL2, NPRL3, NR1H2, NR1H3, NR3C1, NR4A1, NRAS, NRG1, NTF3, NTF4, NTRK2, NTRK3, NUAK1, NUDCD1, NUDT14, NUMB, NUMBL, NUP160, OCRL, OGT, ORC4, ORC6, OS9, OXSR1, P4HB, PAFAH1B1, PAG1, PAK1, PAK2, PAK3, PAK4, PAK6, PALLD, PALS1, PALS2, PAPLN, PARD3, PARD3B, PARD6A, PARD6B, PARD6G, PARK7, PARP1, PARP2, PASK, PDCD4, PDCD6, PDE3A, PDE3B, PDGFB, PDGFC, PDGFD, PDGFRA, PDGFRB, PDIA3, PDIK1L, PDK1, PDK2, PDK3, PDK4, PDLIM5, PDP1, PDP2, PDPK1, PDZD11, PDZD2, PDZD7, PEX11B, PFKFB2, PGR, PHF20, PHKG2, PHLPP1, PHLPP2, PI3, PI4KA, PI4KB, PIANP, PIDD1, PIGA, PIGF, PIK3AP1, PIK3C2A, PIK3C2B, PIK3C3, PIK3CA, PIK3CB, PIK3CD, PIK3CG, PIK3R1, PIK3R2, PIK3R3, PIK3R4, PIK3R5, PIK3R6, PIKFYVE, PIM1, PIM2, PIM3, PIN1, PINK1, PIP4K2A, PKM, PKMYT1, PKN1, PKN2, PKP1, PKP2, PKP3, PKP4, PLCB1, PLCB2, PLCB3, PLCB4, PLCD1, PLCD3, PLCE1, PLCG1, PLCG2, PLCH1, PLCH2, PLCL1, PLCL2, PLD1, PLD2, PLEK, PLEKHF2, PLEKHG3, PLEKHO1, PML, POLE, POLR2L, POU5F1, PPARD, PPARG, PPARGC1A, PPM1A, PPM1B, PPM1D, PPM1E, PPM1F, PPM1G, PPM1K, PPM1L, PPM1N, PPP1CA, PPP1CB, PPP1CC, PPP1R12A, PPP1R16B, PPP2CA, PPP2CB, PPP2R1A, PPP2R1B, PPP2R2A, PPP2R2B, PPP2R2C, PPP2R2D, PPP2R3A, PPP2R3B, PPP2R3C, PPP2R5A, PPP2R5B, PPP2R5C, PPP2R5D, PPP2R5E, PPP3CA, PPP3CB, PPP3CC, PPP3R1, PPP4C, PPP5C, PPTC7, PRDM1, PREX2, PRKAA1, PRKAA2, PRKAB1, PRKACA, PRKACB, PRKAG2, PRKAR1A, PRKAR1B, PRKCD, PRKCE, PRKCZ, PRKDC, PRKN, PRKX, PRMT6, PROM1, PROM2, PRR5, PSEN1, PSKH1, PTCH1, PTEN, PTGS2, PTK2, PTK2B, PTK6, PTPA, PTPN1, PTPN11, PTPN12, PTPN13, PTPN14, PTPN18, PTPN2, PTPN21, PTPN22, PTPN23, PTPN3, PTPN4, PTPN5, PTPN6, PTPN7, PTPN9, PTPRA, PTPRB, PTPRD, PTPRE, PTPRF, PTPRG, PTPRJ, PTPRK, PTPRM, PTPRN, PTPRN2, PTPRO, PTPRS, PTPRT, PTPRU, PTPRZ1, PXN, PYCR3, RAB11A, RAB11B, RAB12, RAB14, RAB25, RAB2A, RAB2B, RAB31, RAB39A, RAB39B, RAB42, RAB4A, RAB4B, RAB5A, RAB7A, RAB9B, RABGEF1, RABL2A, RABL2B, RAC1, RAC2, RAC3, RAD51B, RAD51C, RAD51D, RAF1, RALA, RALB, RALGDS, RAP1A, RAP1B, RAP2A, RAP2B, RAP2C, RASA1, RASA2, RASA3, RASA4, RASD1, RASD2, RASGEF1B, RASGRF1, RASGRF2, RASGRP1, RASGRP2, RASGRP4, RASL10A, RASL11A, RASL12, RB1, RBPJ, RBSN, REL, RELA, RELN, REM1, REM2, RERG, RERGL, REXO2, RGS1, RGS10, RGS11, RGS12, RGS13, RGS14, RGS16, RGS17, RGS18, RGS19, RGS2, RGS3, RGS4, RGS5, RGS6, RGS9, RHEB, RHEBL1, RHOA, RHOB, RHOBTB1, RHOBTB2, RHOBTB3, RHOC, RHOD, RHOF, RHOG, RHOH, RHOJ, RHOQ, RHOT1, RHOT2, RHOU, RHOV, RICTOR, RIT1, RNASE1, RNASEL, RND1, RND2, RND3, RNF115, RNF43, RPE, RPL10, RPL10A, RPL37A, RPL5, RPS27A, RPS6, RPS6KA2, RPS6KB1, RPS6KB2, RPTOR, RRAD, RRAGA, RRAGB, RRAGC, RRAGD, RRAS, RRAS2, RSU1, RTN4R, RXRG, RYBP, S1PR1, S1PR3, SAE1, SAMD5, SAMSN1, SART3, SASH1, SASH3, SCN1A, SCRIB, SDCCAG8, SDHC, SDK2, SEC23A, SEC23B, SEC24C, SEC24D, SERPINA1, SERPINB7, SERPINB8, SESN1, SESN2, SESN3, SETD1A, SETD1B, SETD2, SFN, SFRP1, SGK1, SGK3, SH2B1, SH2D1A, SH2D1B, SH3BP2, SH3PXD2A, SH3RF1, SHANK2, SHC1, SHC2, SHC3, SHC4, SHH, SHROOM2, SIK1, SIK2, SIL1, SIRT1, SIRT5, SKP1, SKP2, SLC11A1, SLC11A2, SLC25A16, SLC2A1, SLC2A11, SLC2A3, SLC2A9, SLC33A1, SLC33A2, SLC37A1, SLC37A2, SLC37A3, SLF1, SLIT2, SLIT3, SMAD1, SMAD2, SMAD3, SMAD4, SMAD5, SMAD6, SMAD7, SMAD9, SMARCA4, SMARCB1, SMARCC1, SMG1, SMO, SMYD3, SNAI1, SNAI2, SNCA, SNX12, SNX8, SOCS1, SOCS5, SOCS6, SOD1, SORD, SOS1, SOS2, SOX10, SOX2, SOX4, SPG7, SPRED1, SPRED2, SPRY1, SPRY2, SPTAN1, SRC, SREBF1, SRF, SRPK2, SSB, SSH1, SSH2, SSH3, STARD8, STAT1, STAT2, STAT3, STAT4, STAT5A, STAT5B, STAT6, STIL, STK11, STK17A, STK17B, STK24, STK25, STK26, STK3, STK32A, STK32B, STK32C, STK38, STK38L, STK39, STK4, STK40, STS, STUB1, STXBP1, STXBP4, STXBP5, STXBP6, SUFU, SYAP1, SYNGAP1, SYNJ1, SYNJ2, SYNJ2BP, SYNRG, SYT1, TAB1, TAF7, TAMALIN, TANC2, TBC1D4, TBC1D7, TBC1D7-LOC100130357, TBKBP1, TBX3, TCF7, TCF7L1, TCF7L2, TCL1A, TERT, TESC, TGFB1, TGFB1I1, TGFB2, TGFB3, THEM4, TIMELESS, TIMP2, TIMP3, TJP1, TLN1, TLR1, TLR10, TLR2, TLR3, TLR4, TLR5, TLR6, TLR7, TMEM135, TNF, TNFRSF10B, TNK2, TNKS, TNKS2, TNS1, TNS2, TNS3, TNS4, TONSL, TOX2, TP53, TP53RK, TP63, TPI1, TPM1, TPM4, TRAF3, TRAF4, TRAF6, TRAF7, TRAK2, TRAP1, TRIB1, TRIB2, TRIB3, TRIM2, TRIM23, TRIM3, TRIP10, TRRAP, TSC1, TSC2, TSSK3, TTC3, TTYH1, TUBA1A, TUBB2B, UAP1, UAP1L1, UBA2, UBA52, UBE2A, UBE2B, UBE2C, UBE2D1, UBE2D2, UBE2D4, UBE2E1, UBE2E2, UBE2E3, UBE2G1, UBE2I, UBE2J1, UBE2K, UBE2L3, UBE2L6, UBE2N, UBE2O, UBE2R2, UBE2S, UBE2T, UBE2W, UBE2Z, UBE3B, UBR5, UCHL1, UCK1, UCK2, UCKL1, UGP2, UGT2A1, UGT2A2, ULK3, USP32, USP46, USP8, UXS1, VAMP2, VAPB, VASP, VAV1, VAV2, VAV3, VCL, VCP, VDR, VEGFA, VEGFC, VIM, VPS35, WAS, WASL, WDFY1, WDFY2, WDR1, WDR18, WDTC1, WEE1, WHRN, WNT2, WNT2B, WNT3A, WNT4, WNT5A, WNT5B, WNT9A, WNT9B, XBP1, XIAP, XPO1, XPO5, XRCC3, YAP1, YBX1, YES1, YPEL5, YWHAB, YWHAE, YWHAG, YWHAH, YWHAQ, YWHAZ, YY1, ZBTB18, ZBTB42, ZEB1, ZEB2, ZFAND4, ZFAND5, ZFP36L1, ZFYVE1, ZFYVE19, ZHX2, ZMAT3, ZNF217, ZNF219, ZNF532, ZNF536, ZNF540, ZNF572, ZNF609, ZNF622, ZNF672
Column: 41598_2023_34287_MOESM2_ESM.xlsx-AKT3_neighbors-symbol
Caption: neighboring proteins and their associations for AKT3 and PIK3CA are outlined in Supplementary Data **S1**  Supplementary Information 1

Genes (2360): AACS, ABCB1, ABCE1, ABCG2, ABI1, ABL1, ABL2, ACACB, ACBD3, ACKR1, ACKR2, ACKR4, ACLY, ACSM3, ACTA2, ACTB, ACTG1, ACTG2, ACTL6A, ACTL6B, ACTN1, ACTN4, ACTR10, ACTR1A, ACTR1B, ACTR2, ACTR3, ACTR3B, ACTR3C, ACTR8, ACVR1, ACVR1B, ACVR2A, ACVR2B, ACVRL1, ADAM17, ADAM9, ADAP1, ADCK2, ADCY1, ADCY2, ADCY3, ADCY5, ADCY7, ADCY8, ADCY9, ADGRB3, ADGRL3, ADH1C, ADRA1A, ADRA1B, ADRA1D, ADRB2, AFDN, AFF2, AFF4, AFP, AGAP2, AGFG1, AGO2, AGT, AGTR1, AGTR2, AIF1, AK9, AKAP13, AKAP17A, AKAP9, AKT1, AKT1S1, AKT2, AKT3, ALDH16A1, ALDH1A1, ALK, AMER1, ANAPC1, ANGPT1, ANGPT2, ANK2, ANK3, ANKDD1A, ANKDD1B, ANKEF1, ANKFY1, ANKHD1, ANKHD1-EIF4EBP3, ANKLE1, ANKMY2, ANKRA2, ANKRD11, ANKRD27, ANKRD42, ANKRD44, ANKRD46, ANKRD49, ANKRD53, ANKRD65, ANKS6, ANO1, ANXA1, ANXA5, APAF1, APBA1, APC, APEX1, APLNR, APLP2, APOBEC3B, APOE, APP, APPL1, AR, ARAF, AREG, ARF1, ARF3, ARF4, ARF5, ARF6, ARFGEF1, ARFGEF2, ARHGAP22, ARHGAP26, ARHGAP4, ARHGAP6, ARHGEF1, ARHGEF15, ARHGEF16, ARHGEF5, ARHGEF6, ARHGEF7, ARID1A, ARID1B, ARID2, ARID4A, ARID4B, ARID5B, ARL1, ARL10, ARL11, ARL13B, ARL15, ARL16, ARL17A, ARL17B, ARL3, ARL4A, ARL4C, ARL4D, ARL5A, ARL5B, ARL6, ARL8A, ARL8B, ARPC1A, ARRB1, ARTN, ASB7, ASB9, ASF1A, ASF1B, ASH1L, ASPM, ASXL1, ATAD2B, ATAD5, ATCAY, ATF2, ATF5, ATG12, ATG13, ATG14, ATG2B, ATG3, ATG5, ATG7, ATG9A, ATM, ATP11B, ATP2C1, ATP5IF1, ATP6V1B1, ATP6V1B2, ATP6V1F, ATP7A, ATR, ATRX, ATXN2, ATXN2L, ATXN7, ATXN7L1, AURKA, AURKB, AURKC, AXIN1, AXIN2, AXL, B2M, BACE1, BAD, BAG3, BAG4, BANF1, BAP1, BARD1, BAZ1A, BAZ1B, BAZ2A, BAZ2B, BCAR1, BCAS3, BCAT1, BCKDK, BCL11A, BCL2, BCL2L1, BCL2L11, BCL2L2, BCL3, BCL6, BCOR, BCR, BDKRB1, BDKRB2, BDNF, BECN1, BEX1, BEX2, BGLAP, BICRA, BIRC2, BIRC3, BIRC5, BIRC6, BLM, BLNK, BMI1, BMP2, BMP4, BMPR1A, BMPR1B, BMPR2, BMX, BOLA2, BOLA2B, BPTF, BRAF, BRCA1, BRCA2, BRCC3, BRD2, BRD3, BRD4, BRD8, BRWD1, BRWD3, BTC, BTK, BUB1, C1QTNF2, C8orf44-SGK3, CA5B, CABP4, CABP5, CACNA1C, CACNA1D, CACNA2D1, CACNB1, CACNB2, CACUL1, CALB1, CALB2, CALM1, CALM2, CALM3, CALML4, CALU, CAMK2A, CAMK2B, CAMK2D, CAMK2G, CAMLG, CAND1, CAPN1, CARD11, CASK, CASP2, CASP3, CASP6, CASP7, CASP8, CASP9, CAT, CBL, CBLB, CCDC6, CCK, CCL21, CCNA1, CCNA2, CCNB1, CCNB2, CCND1, CCND2, CCND3, CCNE1, CCNE2, CCNF, CCNG1, CCNG2, CCNI, CCNJL, CCNL1, CCNO, CCR1, CCR10, CCR2, CCR5, CCR7, CD19, CD2, CD247, CD274, CD28, CD2AP, CD34, CD3D, CD3E, CD3G, CD4, CD40, CD40LG, CD44, CD5, CD63, CD68, CD74, CD79A, CD79B, CD80, CD86, CD8A, CD8B, CDA, CDC14A, CDC14B, CDC20, CDC20B, CDC25B, CDC27, CDC37, CDC42, CDC42BPB, CDC42BPG, CDC42EP3, CDC45, CDC6, CDC7, CDC73, CDH1, CDH10, CDH13, CDK1, CDK12, CDK14, CDK15, CDK16, CDK17, CDK18, CDK2, CDK3, CDK4, CDK6, CDK7, CDK8, CDK9, CDKN1A, CDKN1B, CDKN1C, CDKN2A, CDKN2B, CDKN2C, CDKN2D, CDKN3, CDS1, CDS2, CEACAM1, CEACAM5, CEBPA, CEBPB, CECR2, CENPC, CENPE, CEP43, CERT1, CETN2, CETN3, CFAP44, CFH, CFLAR, CHD1, CHD1L, CHD2, CHD3, CHD4, CHD5, CHD6, CHD7, CHD8, CHD9, CHEK1, CHEK2, CHFR, CHGA, CHKA, CHP1, CHRM1, CHRM3, CHRNA5, CHST14, CHTF18, CHUK, CIB2, CIMIP2B, CISH, CKAP5, CLDN18, CLDN4, CLDN7, CLIP4, CLK1, CLK2, CLK4, CLTC, CLTCL1, CLXN, CNOT1, COG5, COL1A1, COL1A2, COMMD3-BMI1, COMP, COMT, COP1, COPS5, COPS6, COQ7, CORO1C, COX11, COX8A, CPLANE2, CPSF6, CREB1, CREB3L2, CREBBP, CRK, CRKL, CSF1, CSF1R, CSF2, CSF2RA, CSF2RB, CSK, CSMD3, CSNK1A1, CSNK1D, CSNK1E, CSNK2A1, CSNK2A2, CTCF, CTDSP1, CTLA4, CTNNA1, CTNNA2, CTNNA3, CTNNB1, CTNND1, CTNND2, CTSL, CTTNBP2, CUL1, CUL2, CUL3, CUL4B, CUL5, CUX1, CXCL1, CXCL12, CXCL8, CXCR1, CXCR2, CXCR3, CXCR4, CYCS, CYLD, CYP1A1, CYP1B1, CYSLTR1, CYSLTR2, CYTH2, CYTH3, CYTIP, DAPK1, DAPP1, DAXX, DCAF10, DCC, DCLK1, DCUN1D1, DCXR, DDB2, DDIT4, DDR1, DDR2, DDT, DDX3X, DDX5, DDX60, DDX60L, DECR1, DEPDC5, DEPTOR, DERL1, DGKZ, DHCR24, DHX58, DICER1, DIP2C, DIRAS1, DIRAS3, DKK2, DLG1, DLG3, DMAP1, DMBT1, DMC1, DMWD, DMXL1, DNA2, DNAAF10, DNAAF2, DNAH5, DNAI4, DNAJB14, DNAJB6, DNAJC27, DNAJC6, DNM1L, DNM3, DNMT1, DNMT3A, DOCK2, DOK2, DOK3, DOLPP1, DPH1, DPY30, DPYD, DRC8, DROSHA, DSG2, DUSP1, DUSP10, DUSP12, DUSP14, DUSP16, DUSP18, DUSP19, DUSP2, DUSP22, DUSP23, DUSP26, DUSP28, DUSP3, DUSP4, DUSP5, DUSP6, DUSP7, DUSP8, DVL1, DVL2, DVL3, E2F1, E2F2, E2F3, E2F4, E2F5, E2F6, E2F7, ECT2, EDN1, EDN2, EDNRA, EDNRB, EFCAB11, EFCAB13, EFCAB6, EFCAB7, EFNA1, EFNA5, EFNB1, EFNB2, EFR3A, EFR3B, EGFR, EGR1, EGR2, EHMT1, EHMT2, EIF1AX, EIF2AK1, EIF2AK3, EIF2AK4, EIF3F, EIF3H, EIF4A2, EIF4B, EIF4E2, EIF4E3, EIF4EBP1, EIF4EBP2, EIF4G1, EIF5A2, ELANE, ELAPOR1, ELF3, ELMO1, ELOC, EML1, EML2, EML3, EML4, EML5, EMP1, EMSY, ENOX1, ENOX2, EP300, EP400, EPB41, EPB41L1, EPC1, EPC2, EPCAM, EPHA1, EPHA2, EPHA3, EPHA4, EPHA5, EPHA7, EPHB1, EPHB2, EPHB3, EPHB4, EPHX1, EPM2A, EPS8, EPS8L1, EPS8L2, ERAL1, ERBB2, ERBB3, ERBB4, ERBIN, ERCC1, ERCC2, ERCC4, ERCC5, ERCC6, ERCC6L2, EREG, ERH, ERLIN2, ERN1, ERRFI1, ESR1, ESR2, ESS2, ETF1, ETS1, ETS2, ETV1, ETV4, ETV5, ETV6, EVA1A, EWSR1, EXO1, EXOC2, EXOC5, EZH1, EZH2, EZR, F11R, F2R, F2RL1, F2RL2, F2RL3, FABP7, FADD, FAIM, FANCA, FANCC, FANCD2, FANCG, FANCM, FAR1, FAR2, FAS, FASLG, FASN, FAT1, FAT3, FAT4, FBH1, FBXW7, FCER1A, FCER1G, FCGR1A, FCGR2A, FCGR3A, FCGR3B, FCHSD1, FCHSD2, FEM1A, FEM1B, FEM1C, FEN1, FER, FES, FFAR2, FFAR4, FGD1, FGD3, FGD4, FGF1, FGF10, FGF12, FGF13, FGF18, FGF2, FGF7, FGF9, FGFR1, FGFR1OP2, FGFR2, FGFR3, FGFR4, FGR, FHIT, FIG4, FKBP10, FKBP11, FKBP14, FKBP15, FKBP1A, FKBP1B, FKBP2, FKBP3, FKBP4, FKBP5, FKBP8, FKBP9, FLCN, FLNA, FLT1, FLT3, FLT3LG, FLT4, FMN1, FNBP1, FNBP1L, FNDC3A, FOS, FOXA1, FOXA2, FOXC1, FOXC2, FOXF1, FOXF2, FOXJ1, FOXJ2, FOXJ3, FOXK1, FOXK2, FOXL1, FOXM1, FOXN2, FOXN3, FOXN4, FOXO1, FOXO3, FOXO4, FOXP1, FOXP2, FOXP3, FOXP4, FOXQ1, FOXS1, FPR2, FRK, FRS2, FTL, FUBP1, FUS, FXR1, FYN, FYRD1, FZD10, FZD3, FZR1, G2E3, GAB1, GAB2, GABRB1, GADD45A, GAK, GALNT12, GAP43, GAPDH, GAPVD1, GART, GAS6, GATA2, GATA3, GATA6, GCN1, GDF11, GEM, GEN1, GFRA1, GFRA2, GFRA3, GGT1, GHR, GINS2, GLI1, GLI2, GLI3, GLIS2, GLS, GLS2, GMDS, GNA11, GNA13, GNA14, GNA15, GNAI1, GNAI2, GNAI3, GNAO1, GNAQ, GNAS, GNB1, GNB1L, GNB2, GNB4, GNB5, GNG10, GNG11, GNG12, GNG2, GNG3, GNG5, GNG7, GNG8, GNGT2, GNRH1, GOLGA5, GP1BA, GP9, GPN2, GPR132, GPR143, GPR17, GPR39, GPR4, GPR65, GPR68, GPT2, GRAP, GRAP2, GRAPL, GRB10, GRB2, GRB7, GREM1, GRIN1, GRK2, GRN, GRP, GSK3A, GSK3B, GSN, GSTM1, GSTP1, GUCA1B, GUK1, GUSB, GZMB, H2AX, H3-3A, H3-3B, H3C1, H3C10, H3C11, H3C12, H3C2, H3C3, H3C4, H3C6, H3C7, H3C8, HACE1, HARS1, HARS2, HAVCR2, HBEGF, HCCS, HCK, HCST, HDAC1, HDAC10, HDAC11, HDAC2, HDAC3, HDAC4, HDAC5, HDAC6, HDAC7, HDAC8, HDAC9, HELB, HELLS, HELZ, HELZ2, HGF, HHEX, HIC1, HIF1A, HIPK2, HK1, HK2, HLA-A, HLA-B, HLA-DRA, HLA-DRB1, HLTF, HMMR, HMOX1, HNF1B, HNRNPL, HPCA, HPCAL1, HPCAL4, HRAS, HRH1, HSD17B12, HSDL1, HSF1, HSF2, HSP90AA1, HSP90AB1, HSPA4, HTR2A, HTR2B, HTRA1, HTT, HUNK, IARS1, ICAM1, ICOS, ID3, IDE, IDH1, IDH2, IFIH1, IFNG, IFNGR1, IFT122, IFT80, IGBP1, IGF1, IGF1R, IGF2, IGF2BP3, IGF2R, IGFBP2, IGFBP3, IGHMBP2, IGLL5, IHH, IKBKB, IKBKE, IL10, IL12RB1, IL13RA2, IL1B, IL1R1, IL20RA, IL23A, IL24, IL2RA, IL2RB, IL2RG, IL3RA, IL4, IL4R, IL5RA, IL6, IL6R, IL6ST, ILK, IMMT, ING1, ING2, ING3, ING4, ING5, INO80, INPP4A, INPP4B, INPP5B, INPP5D, INPP5E, INPP5F, INPP5J, INPP5K, INPPL1, INSR, INVS, IP6K1, IP6K2, IP6K3, IPMK, IQGAP1, IRAK1, IRAK4, IRF1, IRF6, IRF7, IRS1, IRS2, ITCH, ITGA1, ITGA2, ITGA2B, ITGA4, ITGA5, ITGA6, ITGAE, ITGAL, ITGAM, ITGAV, ITGB1, ITGB2, ITGB3, ITGB4, ITK, ITPKB, ITPKC, ITPR1, ITPR2, ITPR3, ITSN1, ITSN2, JAG1, JAG2, JAK1, JAK2, JAK3, JAZF1, JUN, JUND, JUP, KANK1, KANK2, KANK3, KANK4, KAT2A, KAT2B, KAT5, KAT6A, KAT6B, KAT7, KAT8, KCNA3, KCNAB1, KCNIP2, KCNIP3, KCNIP4, KCNMB3, KDM1A, KDM3A, KDM5A, KDM5B, KDM5C, KDM6A, KDR, KEAP1, KEL, KHDRBS2, KIAA1549, KIDINS220, KIF11, KIF12, KIF13A, KIF13B, KIF14, KIF16B, KIF18A, KIF19, KIF1A, KIF1B, KIF1C, KIF20A, KIF20B, KIF21A, KIF21B, KIF22, KIF23, KIF26A, KIF26B, KIF27, KIF2A, KIF2C, KIF3A, KIF3B, KIF3C, KIF4A, KIF5A, KIF5B, KIF5C, KIF6, KIF7, KIF9, KIFC1, KIFC2, KIFC3, KIRREL1, KIT, KITLG, KIZ, KL, KLB, KLF4, KLF5, KLF6, KLHL24, KLHL6, KLHL7, KLRC2, KLRD1, KMT2A, KMT2B, KMT2C, KMT2D, KMT5A, KNSTRN, KPNA5, KRAS, KRT17, KRT18, KRT19, KRT5, KRT7, KRT8, KSR1, KSR2, KTN1, LAMA5, LAMB1, LAMC2, LAPTM4B, LAT2, LATS1, LATS2, LCK, LCN2, LCP2, LDHA, LEF1, LGALS3, LGALS4, LGALS9, LGI1, LGR5, LIFR, LIG1, LIG3, LIG4, LIMCH1, LIMK1, LIN7A, LIN7C, LLGL1, LMOD1, LOC100996709, LOC102724428, LOC102724594, LONRF2, LOX, LPAR1, LPAR2, LPAR3, LPAR5, LPAR6, LRIG3, LRP1B, LRRC59, LRRC61, LRRFIP1, LRRK1, LRRK2, LRRN3, LSM1, LSP1, LTA, LTB4R, LTB4R2, LTO1, LYN, LZTR1, MACROD2, MAD2L1, MAF, MAF1, MAGI1, MAGI2, MAGI3, MAML2, MANSC1, MAP1LC3B, MAP2K1, MAP2K2, MAP2K3, MAP2K4, MAP2K5, MAP2K7, MAP3K1, MAP3K10, MAP3K11, MAP3K13, MAP3K14, MAP3K19, MAP3K2, MAP3K21, MAP3K3, MAP3K4, MAP3K7, MAP3K8, MAP3K9, MAP4K1, MAP4K2, MAP4K3, MAPK1, MAPK10, MAPK11, MAPK12, MAPK13, MAPK14, MAPK15, MAPK3, MAPK4, MAPK6, MAPK7, MAPK8, MAPK9, MAPKAP1, MAPKAPK5, MARK2, MARK3, MAST1, MAST2, MAST3, MATK, MAX, MC1R, MCC, MCCC1, MCL1, MCM10, MCM2, MCM3, MCM3AP, MCM4, MCM5, MCM6, MCM7, MCM8, MCM9, MCMDC2, MCPH1, MDK, MDM2, MDM4, MEAF6, MECOM, MED12, MED21, MED23, MED7, MELK, MEMO1, MEN1, MERTK, MEST, MET, METTL14, MGAT5, MGMT, MIB1, MIB2, MICAL2, MICAL3, MIF, MITF, MKI67, MLH1, MLH3, MLLT1, MLLT3, MLST8, MMP2, MMP7, MMP9, MMUT, MON2, MOSPD1, MOSPD3, MOV10, MPHOSPH8, MPL, MPND, MPO, MPP3, MRAS, MRE11, MRGBP, MROH1, MS4A2, MSH2, MSH3, MSH5, MSH6, MSN, MST1R, MT-CO1, MTAP, MTBP, MTDH, MTFP1, MTOR, MUC1, MUC4, MUS81, MUTYH, MXRA5, MYBL1, MYBL2, MYC, MYCL, MYCN, MYD88, MYH11, MYH9, MYL12A, MYL12B, MYL5, MYL6, MYL6B, MYL9, MYNN, MYO10, MYO18A, MYO3A, MYSM1, NAA10, NACC1, NANOG, NAPSA, NAT1, NAT9, NBN, NCALD, NCBP2, NCK1, NCOA1, NCOA2, NCOA3, NCOA4, NCOR1, NCOR2, NCS1, NDRG1, NECTIN3, NEDD4, NEDD4L, NEDD8, NEDD9, NEK10, NEK2, NEK6, NEMF, NES, NF1, NF2, NFAT5, NFATC1, NFE2L1, NFE2L2, NFIB, NFKB1, NFKB2, NFKBIA, NFKBIB, NFKBID, NFKBIE, NGDN, NGF, NGFR, NHERF1, NHERF2, NIM1K, NIPBL, NKX2-1, NLGN3, NLN, NMB, NMRK1, NMU, NMUR1, NMUR2, NOP53, NOS3, NOTCH1, NOTCH2, NOTCH3, NOTCH4, NPFFR1, NPM1, NPRL2, NPRL3, NQO1, NQO2, NR0B2, NR3C1, NRARP, NRAS, NRBF2, NRDC, NRG1, NRG2, NRG3, NSD1, NSD2, NSD3, NSMCE2, NTF3, NTF4, NTN1, NTPCR, NTRK1, NTRK2, NTRK3, NTS, NTSR2, NUMB, NWD1, OBSCN, OCRL, OGT, OLIG2, OPA1, OPCML, ORC1, ORC2, OSBPL8, OVCA2, OXTR, P2RY1, P2RY10, P2RY2, P2RY6, PAK4, PALB2, PARK7, PARP1, PASK, PBK, PBRM1, PCBP1, PCLO, PCNA, PCSK9, PDCD1, PDCD1LG2, PDCD4, PDE3B, PDE4DIP, PDE6B, PDGFA, PDGFB, PDGFRA, PDGFRB, PDIK1L, PDK1, PDK2, PDK3, PDK4, PDPK1, PEDS1-UBE2V1, PEG3, PELP1, PGF, PGK1, PGM1, PGR, PGS1, PHF11, PHF21A, PHF3, PHF6, PHIP, PHLPP1, PHLPP2, PI3, PI4K2A, PI4K2B, PI4KA, PI4KB, PIDD1, PIF1, PIH1D1, PIH1D2, PIK3AP1, PIK3C2A, PIK3C2B, PIK3C3, PIK3CA, PIK3CB, PIK3CD, PIK3CG, PIK3IP1, PIK3R1, PIK3R2, PIK3R3, PIK3R4, PIK3R5, PIK3R6, PIKFYVE, PIM1, PIM2, PIM3, PINK1, PIP4K2A, PIP4K2B, PIP4K2C, PIP4P1, PIP4P2, PIP5K1A, PIP5K1B, PIP5K1C, PIP5KL1, PKDCC, PKHD1L1, PKM, PKN1, PKN2, PKN3, PLA2G2A, PLA2G6, PLAG1, PLAU, PLCB1, PLCB2, PLCB3, PLCB4, PLCD1, PLCD3, PLCE1, PLCG1, PLCG2, PLCH1, PLCH2, PLCL1, PLCL2, PLD1, PLD2, PLD6, PLEC, PLEK, PLEKHA5, PLEKHA6, PLK1, PLPP5, PLSCR1, PLSCR2, PLSCR3, PMAIP1, PMS1, PMS2, PNPLA6, POLA1, POLD1, POLE, POLH, POLI, POLK, POLR2A, POU5F1, PPARG, PPM1D, PPM1H, PPP1R12A, PPP1R12C, PPP1R42, PPP2CA, PPP2R1A, PPP2R1B, PPP2R2A, PPP2R2B, PPP2R5A, PPP2R5C, PPP2R5D, PPP2R5E, PPP3CA, PPP3CB, PPP3R1, PPP4R3A, PPP4R3B, PPRC1, PRDM10, PRDM2, PREX1, PREX2, PRF1, PRIM1, PRKAA1, PRKAA2, PRKAB1, PRKAB2, PRKACA, PRKACB, PRKAG2, PRKAR1A, PRKAR2A, PRKCA, PRKCB, PRKCD, PRKCE, PRKCH, PRKCI, PRKCQ, PRKCZ, PRKDC, PRKG1, PRKG2, PRKN, PRKX, PRMT5, PROK2, PROM1, PROS1, PRPF3, PRPF8, PRR5, PSMA3, PSMC2, PSMC3IP, PSMD14, PSMD7, PSPN, PTAFR, PTCH1, PTCH2, PTEN, PTGER1, PTGFR, PTGS1, PTGS2, PTK2, PTK2B, PTK6, PTK7, PTP4A3, PTPA, PTPDC1, PTPN1, PTPN11, PTPN12, PTPN13, PTPN2, PTPN22, PTPN6, PTPRB, PTPRD, PTPRG, PTPRK, PTS, PTTG1, PUM1, PUM2, PVALB, PXN, RAB11A, RAB11B, RAB11FIP3, RAB11FIP4, RAB12, RAB14, RAB25, RAB2A, RAB2B, RAB33B, RAB39A, RAB39B, RAB42, RAB4A, RAB4B, RAB5A, RABGEF1, RABL2A, RABL2B, RAC1, RAC2, RAC3, RAD1, RAD17, RAD18, RAD21, RAD50, RAD51B, RAD51C, RAD51D, RAD52, RAD54B, RAD54L, RAD54L2, RAF1, RAI1, RALA, RALB, RALGDS, RANBP2, RAP1A, RAP1B, RAP2A, RAP2B, RAP2C, RARA, RARB, RASA1, RASA2, RASA4, RASD1, RASD2, RASGRF2, RASGRP3, RASL10A, RASL11A, RASL12, RASSF1, RASSF2, RB1, RB1CC1, RBBP8, RBL1, RBL2, RBM10, RBM15, RBSN, RDX, REC8, RECQL, RECQL5, REEP5, RELA, RELN, REM1, REM2, RERG, RERGL, REV1, REV3L, RFC2, RFC3, RFC4, RFC5, RFX1, RFX2, RFX3, RFX4, RFX5, RFX6, RFX7, RHEB, RHEBL1, RHOA, RHOB, RHOBTB1, RHOBTB2, RHOBTB3, RHOC, RHOD, RHOF, RHOG, RHOH, RHOJ, RHOQ, RHOT1, RHOT2, RHOU, RHOV, RICTOR, RIGI, RIMS2, RIOK1, RIOK2, RIPK1, RIPK2, RIT1, RNASE3, RNASEL, RND1, RND2, RND3, RNF19B, RNF43, ROCK1, ROCK2, ROS1, RPA1, RPA2, RPIA, RPL11, RPL22, RPL5, RPL8, RPS20, RPS6, RPS6KA1, RPS6KA2, RPS6KA3, RPS6KB1, RPS6KB2, RPS6KC1, RPTOR, RRAD, RRAGA, RRAGB, RRAGC, RRAGD, RRAS, RRAS2, RRM1, RRM2, RRM2B, RSF1, RSPO1, RSPO2, RTCA, RUBCN, RUNDC3A, RUNX3, RUVBL1, RUVBL2, RYR2, S100B, S1PR1, S1PR2, SAA1, SACM1L, SAMTOR, SAXO6, SBF2, SCAF11, SCUBE2, SDC1, SDC2, SDHB, SDHC, SDHD, SEC62, SELE, SEPTIN9, SERPINA1, SERPINE1, SESN1, SESN2, SESN3, SETBP1, SETD1A, SETD1B, SETD2, SETD7, SETDB1, SETDB2, SETMAR, SETX, SF3B5, SFN, SFRP1, SFRP4, SFTPA2, SGF29, SGK1, SGK3, SH2D2A, SH3KBP1, SHANK2, SHC1, SHC2, SHC3, SHH, SHOC2, SHPRH, SIK1, SIL1, SIN3A, SIN3B, SIRT1, SIRT5, SKIC8, SKIL, SKP1, SKP2, SLC25A16, SLC25A39, SLC29A1, SLC29A2, SLC29A3, SLC2A1, SLC2A13, SLC2A9, SLC34A2, SLC4A7, SLC67A1, SLC6A4, SLC7A11, SLC9A9, SLF1, SLPI, SMAD2, SMAD3, SMAD4, SMAD7, SMAD9, SMARCA1, SMARCA2, SMARCA4, SMARCA5, SMARCAL1, SMARCB1, SMARCD1, SMC1A, SMC3, SMC4, SMCHD1, SMG1, SMO, SMPD1, SMPD2, SMUG1, SMYD2, SMYD3, SMYD4, SMYD5, SNAI1, SNAI2, SNCA, SNX1, SNX10, SNX11, SNX12, SNX2, SNX22, SNX3, SNX30, SNX4, SNX7, SNX8, SOCS1, SOCS5, SOD1, SOS1, SOS2, SOX2, SOX4, SOX9, SP1, SPARC, SPAST, SPEN, SPI1, SPOP, SPOPL, SPP1, SPRY2, SPTA1, SQSTM1, SRC, SRCAP, SRGAP1, SRGAP2, SRGAP2C, SRGAP3, SRPRB, SS18, SSH1, SSH2, SSH3, SSRP1, STAG1, STAG2, STAMBP, STAMBPL1, STARD3, STARD9, STAT1, STAT3, STAT5A, STAT5B, STK11, STK24, STK25, STK32A, STK32B, STK32C, STK33, STK35, STK38, STK38L, STK40, STMN1, STN1, STRN, STUB1, STYX, STYXL1, SUCLG1, SUCLG2, SUFU, SUGT1, SULT2B1, SUMO1, SUN2, SUPT3H, SUV39H1, SUV39H2, SYK, SYNE1, SYNE2, SYNGAP1, SYNJ1, SYNJ2, SYP, TACC1, TACC3, TACR1, TADA1, TADA2B, TADA3, TAF1, TAF10, TAF12, TAF3, TAF5, TAF5L, TAF6, TAF6L, TAF7, TAF9, TAF9B, TANC1, TBC1D4, TBK1, TBL1X, TBL1XR1, TBL2, TBP, TBPL1, TBX1, TBX3, TBXA2R, TCF20, TCF7L2, TCHP, TCIM, TCOF1, TEC, TECR, TEK, TELO2, TEP1, TERF1, TERT, TESC, TET2, TFCP2, TFDP1, TFG, TGFA, TGFB1, TGFBR1, TGFBR2, THBS1, THBS2, THEM4, THOP1, THRA, THRAP3, THRB, TIAM1, TICAM1, TIE1, TIMELESS, TIMP3, TIPIN, TIRAP, TLE3, TLK2, TLN1, TLR2, TLR3, TLR4, TLR5, TLR8, TMOD1, TMPRSS2, TNF, TNFRSF10B, TNFRSF11A, TNFRSF13C, TNFRSF1A, TNFRSF1B, TNFRSF4, TNFSF10, TNFSF13, TNIK, TNK2, TNKS, TNKS2, TNNC1, TNS1, TNS2, TNS3, TNS4, TOP1, TOP2A, TOP2B, TOP3A, TOPBP1, TOX3, TP53, TP53BP1, TP63, TP73, TPCN1, TPM3, TPR, TPTEP2-CSNK1E, TRAF2, TRAF3, TRAF6, TRAF7, TRAPPC8, TRAT1, TREM2, TRIB1, TRIB2, TRIB3, TRIM21, TRIM23, TRIM24, TRIM33, TRIM35, TRIP10, TRPM2, TRPM4, TRPM6, TRPM7, TRPS1, TRRAP, TSC1, TSC2, TSEN54, TSPAN14, TSSK3, TTC14, TTC28, TTC3, TTI1, TTK, TUBB3, TWNK, TWSG1, TXK, TYK2, TYMS, TYRO3, TYROBP, U2AF1, UBAP2, UBB, UBC, UBE2E3, UBE2K, UBE2L3, UBE2S, UBE2V1, UBE2V2, UBE3A, UBE3B, UBR3, UBR4, UBR5, UBTF, UCK1, UCK2, UCKL1, UFD1, UGCG, UGT1A6, UGT2A1, UGT2A2, UGT8, UHMK1, ULK1, ULK2, ULK3, UMPS, UNC5B, UNG, UNK, UPF1, UPF2, UPF3A, UPF3B, UQCRFS1, UROD, USF1, USF2, USP10, USP32, USP6NL, USP7, USP8, USP9X, UVRAG, VAC14, VAPB, VARS2, VAV1, VAV2, VAV3, VCL, VDR, VEGFA, VEGFB, VEGFC, VEGFD, VIM, VLDLR, VPS11, VPS16, VPS18, VPS39, VPS52, VPS53, VPS54, VPS8, VSNL1, WAC, WAS, WASHC4, WASL, WDCP, WDFY1, WDFY2, WDHD1, WDR17, WDR18, WDR20, WDR26, WDR33, WDR37, WDR38, WDR5, WDR59, WDR7, WDR77, WDR90, WDSUB1, WDTC1, WEE1, WFDC1, WHR1, WIF1, WIPF1, WIPF2, WIPF3, WNT10A, WNT2, WNT2B, WNT3A, WNT5A, WRN, WWOX, WWTR1, XBP1, XCL1, XCL2, XCR1, XIAP, XPA, XPO1, XRCC1, XRCC3, XRCC5, XRCC6, YAP1, YARS1, YBX1, YEATS2, YEATS4, YES1, YWHAB, YWHAE, YWHAG, YWHAH, YWHAQ, YWHAZ, YY1, ZAP70, ZBTB11, ZDHHC1, ZEB1, ZEB2, ZFAND4, ZFHX3, ZGRF1, ZHX2, ZMYM2, ZMYM3, ZMYND15, ZNF217, ZNF335, ZNF407, ZNF638, ZNF639, ZNF670, ZNF703, ZNF750, ZNF777, ZNFX1, ZRANB3, ZSCAN26, ZYX
Column: 41598_2023_34287_MOESM3_ESM.xlsx-PIK3CA_neighbors-symbol
Caption: and their associations for AKT3 and PIK3CA are outlined in Supplementary Data S1 and **S2**  Supplementary Information 2

Paper: PMC10156718
